Source: Rummagene, which extracts columns of genes from supplementary tables. Genes are given as human symbols even where the study used another organism, and not in the table's order.

Genes (7): TRPA1, GAPDH, FAAH, CALCRL, TRPV1, MT-CO2, NGF
Column: EJP-29-0.nxml-TABLE_1-Primers

Paper: PMC12205729
